Paper: PMC9515473
Source: Rummagene, which extracts columns of genes from supplementary tables. Genes are given as human symbols even where the study used another organism, and not in the table's order.

Column: fgene-13-982955.nxml--Gene
Caption: and Supplementary Table 2 in relation to AUCss, Cmax,ss, and Cmin,ss are shown in **Table 4**  Association between candidate single nucleotide polymorphisms and AUCss, Cmax,ss, and Cmin,ss. N = 1,325ABCB1Cmax,ssCmin,ssABCG2CYP3A5CYP3A4SULT1A1
Genes (5): ABCB1 SULT1A1 ABCG2 CYP3A4 CYP3A5
